Paper: PMC12270908
Source: Rummagene, which extracts columns of genes from supplementary tables. Genes are given as human symbols even where the study used another organism, and not in the table's order.

Column: 43587_2025_911_MOESM2_ESM.xlsx-Supplementary_Table_4-Supplementary_Table_4_C_elegans_genes_ortholog_to_SenMayo_gene_set
Genes (44): ACVR1B, ANGPT1, ANGPTL4, AXL, BMP2, BMP6, CD9, CST4, CTNNB1, CTSB, EGF, EGFR, ETS2, FGF1, FGF2, FGF7, GDF15, GEM, GMFG, HGF, HMGB1, IQGAP2, ITPKA, LCP1, MIF, MMP1, MMP10, MMP12, MMP13, MMP14, MMP2, MMP3, MMP9, NAP1L4, PLAT, PLAU, PTBP1, RPS6KA5, SCAMP4, SERPINB4, SERPINE1, SERPINE2, TIMP2, WNT16

Column: 43587_2025_911_MOESM7_ESM.xlsx-Sheet5e-HALLMARK_TGF_BETA_SIGNALING; 43587_2025_911_MOESM7_ESM.xlsx-Sheet5e-Unnamed_2
Genes (52): ACVR1, APC, BCAR3, BMP2, BMPR1A, BMPR2, CDH1, CDK9, CDKN1C, CTNNB1, ENG, FKBP1A, FNTA, FURIN, HDAC1, HIPK2, ID1, ID2, ID3, IFNGR2, JUNB, KLF10, LEFTY2, LTBP2, NCOR2, NOG, PMEPA1, PPM1A, PPP1CA, PPP1R15A, RAB31, RHOA, SERPINE1, SKI, SKIL, SLC20A1, SMAD1, SMAD3, SMAD6, SMAD7, SMURF1, SMURF2, SPTBN1, TGFB1, TGFBR1, TGIF1, THBS1, TJP1, TRIM33, UBE2D3, WWTR1, XIAP
